Source: Rummagene, which extracts columns of genes from supplementary tables. Genes are given as human symbols even where the study used another organism, and not in the table's order.

Genes (1454): AAGAB ABCC2 ABHD14A ABR ACAA1 ACAD10 ACAD8 ACADS ACLY ACOX1 ACP7 ACSL5 ACSM2A ACSM5 ACSS2 ACTN4 ACTR2 ACTR6 ACY1 ADAP2 ADARB1 ADCK2 ADD1 ADGRB3 ADGRE3 ADH1A ADH1B ADI1 ADM2 ADORA1 ADORA3 AFF4 AGAP2 AGAP5 AGFG2 AHRR AIF1 AIMP2 AIPL1 AKAP12 AKAP7 ALDH2 ALG8 ALKBH8 ALOX12B ALX1 AMMECR1L ANGEL1 ANGEL2 ANGPTL4 ANKRD18A ANKRD24 ANKRD29 ANKRD52 ANKRD61 ANP32E ANTKMT ANXA1 ANXA6 APEH APOA2 APOF AQP3 ARHGAP27 ARHGEF25 ARID1B ARL15 ARL17B ARL2BP ARMC5 ARMH4 ARPC1A ASB4 ATF1 ATF6 ATG10 ATG4B ATOSB ATP10D ATP11B ATP13A2 ATP5PB ATP6V0E1 ATP8A2 ATPAF2 ATPSCKMT ATXN2 ATXN3 AVIL B3GAT2 B4GALNT1 B4GAT1 BAG5 BAMBI BANF1 BCAR1 BCAR3 BCDIN3D BCL7A BCS1L BDH1 BDNF BECN2 BIN3 BLOC1S1 BLTP3B BLVRA BMP5 BMPR2 BNC1 BNIP1 BNIP3 BNIPL BORCS6 BRAP BRMS1 BTBD1 BTBD16 BTF3L4 BTN1A1 BTN2A1 BTN3A2 BTNL8 C10orf62 C12orf56 C15orf40 C15orf61 C17orf75 C1QL1 C1orf162 C1orf56 C2orf80 C3orf18 C3orf22 C5orf47 C6orf58 C8orf58 C9 C9orf72 C9orf78 CABLES1 CABP1 CACFD1 CACNA2D2 CAMK2G CAMSAP1 CAPN12 CASP6 CAST CAT CAVIN1 CC2D1B CC2D2A CCAR2 CCDC112 CCDC127 CCDC149 CCDC159 CCDC177 CCDC182 CCDC50 CCDC69 CCDC71L CCDC78 CCNH CCNO CCT5 CD1A CD1C CD1D CD2 CD2BP2 CD44 CD53 CD63 CD74 CD96 CDC14B CDC16 CDC37 CDK4 CDK5R1 CDS1 CELF2 CELF4 CELF6 CENPA CEP120 CEP55 CEP78 CERS4 CFAP161 CFAP251 CFAP53 CFAP95 CFAP97D2 CFI CGRRF1 CHAT CHCHD1 CHERP CHI3L1 CHMP1B CHRFAM7A CHRM3 CHST13 CHTF8 CIAO3 CIAPIN1 CILK1 CISH CKB CLCN3 CLDN14 CLEC1A CLK4 CLMP CMKLR1 CNDP1 CNIH2 CNIH4 CNNM2 CNOT9 CNP CNPY2 CNTF CNTNAP4 COA1 COA8 COG3 COL24A1 COL9A3 COQ10A COQ2 COQ9 COX7A2L CPEB4 CPSF2 CRB2 CREB3L2 CREBRF CRNN CRYBG3 CRYM CRYZL1 CS CSPG5 CSRNP2 CST6 CTBP1 CTDNEP1 CTDSP1 CTDSPL CTNNBL1 CTRB1 CTSB CTU2 CTXN3 CUX2 CXXC1 CYB5D1 CYBA CYLD CYP26A1 CYP26C1 CYP27A1 CYP27B1 CYP4A22 CYP4X1 CYP4Z1 CYTL1 DAOA DBNL DCAF12 DCTPP1 DCUN1D1 DECR2 DEFB135 DEFB136 DEGS1 DENND2C DENND6B DEPDC1B DEPDC4 DERL2 DGKQ DHRS11 DHX29 DHX30 DHX33 DHX57 DIP2B DKKL1 DLEC1 DLGAP4 DMBT1 DMRTA2 DMXL1 DMXL2 DNAJB1 DNAJC5 DNAJC7 DNER DNTTIP2 DOCK3 DOK5 DPH5 DPM2 DRAXIN DRC3 DRG1 DRG2 DROSHA DSCAML1 DSPP DTX3 DTYMK DUSP1 DUSP12 DUSP29 DUSP8 DYNC1I2 DYNLL2 DYRK1A EDN1 EEF1AKMT3 EEIG1 EFHB EFHD1 EFL1 EGR3 EHD4 EIF1AD EIF2AK1 EIF2AK3 EIF3K EIF4G3 ELOA ELOVL7 ELP5 ELSPBP1 EML4 ENDOU ENPEP ENTPD4 EPDR1 EPHB2 EPHX2 EPHX3 EPOR ERAP1 ERBB3 ERBIN ERCC2 ERCC6 ERCC6L2 ERGIC1 ERI1 ERICH1 ERICH6B ETF1 ETFDH ETFRF1 ETV5 EVL EXOC4 EXTL2 FAABTP FAF1 FAIM2 FAM110B FAM117B FAM135B FAM171A1 FAM171A2 FAM174B FAM186A FAM228A FAM228B FAM78B FAM89B FANCG FASTKD3 FBF1 FBLN5 FBLN7 FBN1 FBXL16 FBXL22 FBXL5 FBXO28 FBXO6 FBXO9 FBXW7 FBXW8 FCER1G FCRLB FDFT1 FGFRL1 FH FHIP2A FHIT FHL3 FIRRM FKBP10 FLG FLG2 FMN1 FNBP1 FNIP2 FNTA FNTB FOSL2 FOXI3 FOXJ2 FOXN2 FRRS1 FSD2 FSTL4 FUCA1 FYN G2E3 GAB2 GAB4 GABARAP GAK GALE GALM GALNT14 GALNT3 GATA4 GCOM1 GDF3 GDF9 GDI2 GDNF GDPD4 GEMIN6 GFRA2 GFRA3 GGCX GGNBP2 GGT7 GID4 GINS4 GIPC1 GJA9 GLB1L3 GLI1 GLOD4 GMFB GMFG GMPS GNB1 GNS GOLGA6L19 GOLGA7 GPAT4 GPI GPIHBP1 GPLD1 GPR17 GPR18 GPR180 GPR183 GPR20 GPR39 GPR55 GPR88 GPX3 GRAMD2A GRAMD4 GRINA GRM2 GRP GSK3B GSS GTF2E1 GTF2H2C GTF3C6 GTPBP2 GUCY1B1 H2AC1 H2AC13 H2AC14 H2AC15 H2BC1 H2BC13 H2BC14 H2BC15 H3C10 H4C11 H4C12 HABP4 HACD2 HAGHL HAT1 HAUS6 HBA1 HBA2 HBM HBQ1 HBS1L HBZ HCFC2 HCRT HDGFL3 HDHD3 HEBP2 HECTD1 HECW1 HEMK1 HERC1 HHLA1 HIGD1C HJV HK1 HLA-DQA2 HLA-DQB2 HMGCL HMX1 HNRNPK HOGA1 HOMER1 HOMER2 HOOK3 HOXA2 HOXA3 HOXA4 HOXA5 HOXA6 HP1BP3 HPD HPF1 HPSE HRNR HSPA8 HTATIP2 IDUA IER5 IFITM1 IFITM2 IFITM3 IFNK IGFBP2 IGFBP4 IGFBP5 IGFBP7 IGL IGLL5 IL17F IL1B IL22 IL23A IL32 IL33 IL36G ILDR2 ILF2 INHBC INMT INO80D INPP5B INPP5E INPP5J INSRR INSYN2A INTS6 IQCH IRS2 IRX4 ITGA2B ITGA7 ITGAD ITGAL ITSN2 JADE2 JCHAIN JMJD8 KANSL1 KASH5 KCNH4 KCNIP3 KCNK10 KCNMB2 KCNQ3 KCNS3 KCTD14 KCTD21 KDM4C KDM6B KDM7A KHDRBS3 KIAA0232 KIAA0513 KIAA0930 KICS2 KIF18A KIF24 KIF27 KIF5A KIRREL1 KIT KLC1 KLC3 KLF2 KLHL10 KLHL11 KLHL25 KLHL33 KMT2C KPNA5 KPNB1 KRAS KRTAP5-1 KSR1 KTI12 LAMA3 LAMP3 LCT LDB3 LEAP2 LETMD1 LGALS7 LHX3 LIMA1 LIMS2 LIN7C LIPG LIPK LMBRD1 LOC100653133 LOC728392 LONRF2 LOXL2 LPAR3 LPXN LRCH1 LRCH4 LRFN1 LRP1 LRP10 LRRC14B LRRC37A LRRC52 LRRC73 LRRIQ1 LSM14A LSM3 LTBP3 LTBR LYPLA2 MAD2L2 MAF MAL MANEAL MAP1LC3A MAP2K5 MAP4 MAPK15 MAPK8 MAPK9 MAPKAPK3 MAPKAPK5 MARCHF9 MARK3 MAT2A MAX MB MBD1 MBD3L1 MCC MCM3 MCM6 MCRIP2 MED26 MEF2C MEP1A MESD METRN METTL1 METTL15 METTL18 METTL21C METTL26 METTL4 MFSD2A MGMT MIER2 MIOX MIS12 MLEC MOB3B MORN4 MOSMO MR1 MRM1 MRNIP MROH9 MRPL28 MRPL36 MRPL38 MRPL48 MRPL57 MRPS24 MRPS5 MS4A10 MSC MSGN1 MSI2 MSRA MT1HL1 MTAP MTF1 MTREX MTRR MTUS2 MUC19 MVD MYBPH MYCBP MYCT1 MYD88 MYH10 MYH7B MYL11 MYO15A MYO19 MYO1D MYO9A MYOF MYORG NAA38 NAB2 NABP2 NADK NARS2 NATD1 NBPF6 NCKAP5L NCLN NCOA6 NDEL1 NDN NDST2 NDUFB1 NDUFB2 NDUFC2 NDUFC2-KCTD14 NDUFS4 NDUFS6 NEIL2 NEK1 NFASC NFE2L2 NFIB NFYC NHLRC4 NHSL1 NKAPL NKX2-5 NKX6-3 NLK NLRP12 NME4 NME8 NNT NOD2 NOL7 NOSTRIN NOX3 NPAS4 NPEPPS NPR1 NPRL3 NR1I3 NR4A2 NR4A3 NRDC NSF NSG2 NT5C2 NT5C3B NTMT2 NUBPL NUDT2 NUF2 NUP210 NUP50 NVL NXPH2 NYAP1 OC90 OCLN ODAD4 OGFR OLFM2 OPTN OR10AG1 OR10G4 OR10G7 OR10G8 OR10G9 OR10Q1 OR10S1 OR10W1 OR14A16 OR1L3 OR2M5 OR4A15 OR4A16 OR4A5 OR4C11 OR4C15 OR4C16 OR4C46 OR4C6 OR4D5 OR4P4 OR4S2 OR51F1 OR51F2 OR51S1 OR52A1 OR52R1 OR5AC2 OR5AP2 OR5AR1 OR5AS1 OR5B12 OR5B17 OR5B2 OR5B21 OR5B3 OR5F1 OR5H1 OR5H14 OR5I1 OR5J2 OR5M1 OR5M10 OR5M11 OR5M3 OR5M9 OR5T1 OR5T2 OR5T3 OR5W2 OR6F1 OR6K6 OR6N1 OR6T1 OR8A1 OR8B12 OR8H1 OR8H2 OR8H3 OR8I2 OR8J1 OR8J3 OR8K1 OR8K3 OR8K5 OR8U1 ORC1 OS9 OSBPL3 OSTN OXCT1 P3H4 PABPC1 PABPC4L PADI2 PAK1 PAN2 PANX2 PAPSS1 PARP10 PARP6 PARS2 PARVB PAX3 PBX1 PCBP3 PCDH10 PCDHA1 PCDHA10 PCDHA11 PCDHA12 PCDHA13 PCDHA2 PCDHA3 PCDHA4 PCDHA5 PCDHA6 PCDHA7 PCDHA8 PCDHA9 PCDHAC1 PCDHAC2 PCNX2 PCP4L1 PCSK1 PDCD2L PDCD6 PDLIM2 PDZD8 PDZD9 PER1 PEX2 PEX39 PFAS PFKFB2 PGAM2 PGAP6 PGBD3 PGS1 PHETA1 PHYHIPL PIGO PIGU PIGW PIGZ PILRA PILRB PIMREG PIN1 PIP PIP4K2C PIP5K1B PIP5KL1 PIRT PITHD1 PIWIL2 PKIB PKM PLA2G12A PLA2G3 PLAGL1 PLAU PLCD4 PLEKHD1 PLEKHH2 PLEKHM1 PLIN2 PLLP PLOD2 PLPP1 PLPPR2 PLXNB2 PMS2 PNPLA6 PNRC1 POFUT4 POLH POLM POLR1C POLR1G POLR2C POLR2J2 POLR2M POLR3F POLR3K POM121L2 POT1 POU3F3 PPID PPL PPP1R13L PPP1R1C PPP1R7 PPP2R2D PPP6R2 PRAG1 PRB1 PRCC PRDM11 PRIMA1 PRKACB PRKACG PRKAG3 PRLHR PRM1 PRM2 PRM3 PRMT8 PROM2 PRPF40B PRPF8 PRR35 PRRT4 PRSS1 PRSS3 PRXL2C PSAPL1 PSMC3 PSMD11 PSMD12 PSMD9 PSME3IP1 PTAR1 PTBP2 PTBP3 PTCHD3 PTGER1 PTH2 PTPN4 PTPRJ PTTG1IP QNG1 QRFPR QSOX1 R3HCC1 RAB11B RAB17 RAB18 RAB1B RAB21 RAB22A RAB3D RAB40C RAB5C RAB6A RABL3 RAD54L2 RAMAC RANBP17 RANBP9 RANGRF RAPGEF5 RAPSN RASA1 RASGEF1C RASGRF1 RAX2 RBBP9 RBCK1 RBM17 RBM28 RBMS3 RCAN1 RCAN2 RCOR1 RDH5 REDIC1 REG3A RGPD6 RGS17 RHBDF1 RHBDL1 RHOBTB1 RHOG RHOT2 RILP RIMS3 RIMS4 RIN1 RINL RIOX2 RMI1 RMI2 RNF114 RNF130 RNF133 RNF135 RNF148 RNF166 RNF170 RNF181 RNF25 RNF41 RORA RPF2 RPL26L1 RPL29 RPL7L1 RPS23 RPS27A RPS6KC1 RRAGC RRAS2 RSPH10B RTL6 S100Z S1PR1 SACK1H SAMM50 SAP25 SAR1B SATB1 SAXO1 SAXO2 SBF1 SCFD1 SCNN1A SCNN1G SCYL2 SDCCAG8 SDHA SDHB SDR9C7 SEC16A SEC23B SEC24C SEMA6A SENP8 SEPHS2 SEPTIN1 SERF1B SERHL2 SERPINB6 SERPINE3 SERPING1 SETD1B SFPQ SFRP4 SFT2D3 SGTA SH2B3 SH2D2A SH3BP2 SHROOM1 SIGLEC12 SIGLEC6 SIGLEC9 SIM2 SIRT2 SIRT5 SKA2 SKA3 SKAP2 SKOR1 SLC10A7 SLC11A2 SLC17A4 SLC17A6 SLC17A8 SLC18A3 SLC19A3 SLC22A23 SLC25A12 SLC25A35 SLC26A1 SLC29A2 SLC2A1 SLC2A13 SLC2A6 SLC30A7 SLC35E1 SLC35F6 SLC39A14 SLC39A3 SLC39A5 SLC8A3 SLC9A8 SLCO2B1 SLCO3A1 SMAD9 SMARCC1 SMCO4 SMIM15 SMIM17 SMIM7 SMN1 SMN2 SMOC1 SNAI1 SNAI3 SNAPIN SNRNP25 SNX29 SOCS1 SOCS3 SOCS7 SOD3 SORBS3 SORCS1 SOWAHA SOX11 SPATA19 SPATA2 SPATC1 SPDYE2B SPINK14 SPMIP2 SPMIP9 SPPL3 SPRR1A SPRR1B SPRR2A SPRR2B SPRR2D SPRR2E SPRR3 SPRR4 SQSTM1 SREBF1 SREK1 SRGAP1 SRP14 SRPK1 SRSF12 SRSF7 ST3GAL5 ST3GAL6 ST6GALNAC4 ST6GALNAC6 STAT2 STAT6 STK17A STK24 STK25 STK35 STK36 STK40 STOML2 STRAP STRIP1 STUB1 STX17 STX6 SUCLA2 SULF1 SWSAP1 SYNGR2 TACR2 TAF5L TAS2R41 TAS2R60 TAS2R7 TASOR2 TBC1D10B TBC1D15 TBC1D30 TBC1D5 TBCEL TBK1 TBKBP1 TCAIM TCF4 TCFL5 TCOF1 TDRD10 TEAD2 TECR TECTB TENT2 TEX264 TFCP2 TGDS THAP2 THBS2 THEMIS THOP1 THRSP THYN1 TICRR TIMM21 TJAP1 TJP2 TK1 TKTL2 TLNRD1 TLX3 TM6SF1 TMA16 TMC5 TMEM106B TMEM107 TMEM114 TMEM150A TMEM154 TMEM170B TMEM175 TMEM18 TMEM205 TMEM212 TMEM252 TMEM42 TMEM43 TMEM88 TMEM8B TMEM98 TMOD1 TMT1A TMT1B TNIP1 TNK2 TNP2 TNRC6B TOM1L2 TOMM40L TOP1MT TOPAZ1 TOR1B TP53BP2 TP53INP2 TPD52L2 TPD52L3 TPP2 TRABD TRAM1L1 TRAPPC12 TREH TRIB3 TRIM13 TRIM48 TRIM51 TRIM58 TRIM65 TRIP11 TRMT61A TRMU TRPC1 TRPM6 TRPS1 TSFM TSHB TSPAN31 TSPOAP1 TSSK1B TTC39B TTLL4 TXNDC12 U2SURP UBA2 UBAC2 UBAP1 UBAP2 UBASH3B UBE2E3 UBE2Q1 UBE2R2 UBE3D UBL5 UBXN2B UBXN4 UGCG ULK4 UNC119B UNC13A UNC13D UNC79 UNK UPF3A UPK3BL1 UQCRC2 UQCRQ URB2 URGCP URGCP-MRPS24 USP10 USP17L10 USP17L11 USP17L12 USP17L13 USP20 USP28 USP3 USP35 USP37 USP39 USP42 USP48 USP6NL VAMP2 VAMP8 VASH2 VAX2 VCP VENTX VIL1 VPS26B VRK1 VTI1A VWC2L WDR20 WDR24 WDR26 WDR33 WDR64 WDR77 WDR90 WEE1 WFIKKN1 WFIKKN2 WHAMM WIPI2 WNT3 WNT7A WNT9B WWC2 XPC XPO5 XPOT XPR1 XRCC2 XRCC3 YIF1A YIPF3 YOD1 YPEL3 YPEL4 YRDC YTHDC2 ZBED11 ZBED2 ZBTB42 ZCCHC3 ZDHHC6 ZDHHC7 ZFC3H1 ZFP3 ZFP91 ZFYVE28 ZFYVE9 ZKSCAN3 ZKSCAN4 ZKSCAN8 ZNF142 ZNF165 ZNF184 ZNF197 ZNF2 ZNF207 ZNF253 ZNF280A ZNF35 ZNF391 ZNF445 ZNF462 ZNF492 ZNF506 ZNF510 ZNF514 ZNF536 ZNF554 ZNF580 ZNF581 ZNF682 ZNF784 ZNF80 ZNF835 ZNF843 ZNF852 ZNF865 ZNF99 ZNHIT3 ZNRD2 ZSCAN10 ZSCAN16 ZSCAN31 ZSCAN9 ZSWIM8
Column: 41467_2024_47028_MOESM5_ESM.xlsx-4_MAGMA_risk_gene_lists-ALS_MAGMA_Al-Chalabi_1_484_genes

Genes (11): AQP4 DTNA GFAP GJA1 MT3 NCAN NTM PSD2 SLC1A2 SLC25A18 SLC4A4
Column: 41467_2024_47028_MOESM6_ESM.xlsx-2_consensus19celllists_ssGSEA-Consensus_markers_of_19_brain_cell_types_derived_from_human_adult_brain_scRNAseq_Allen_brain_atlas

Genes (22): A2M ABCB1 ALPL ANXA3 B2M CGNL1 CLEC3B FLT1 GPCPD1 HLA-A HLA-B HSPA1B ITGA6 PODXL RHOC SHANK3 SLC16A1 SLC2A1 SLC7A5 TFRC TGM2 VWF
Column: 41467_2024_47028_MOESM6_ESM.xlsx-2_consensus19celllists_ssGSEA-Unnamed_1

Genes (8): ATP6V1G2 ATRNL1 CAMK1D FHL1 HOPX RAPGEF2 SYTL2 VSNL1
Column: 41467_2024_47028_MOESM6_ESM.xlsx-2_consensus19celllists_ssGSEA-Unnamed_2

Genes (18): ATP1A1 ATP2B2 CACNB4 CHGA CHN1 COXFA4 CPNE9 KIF5C NCALD OLFM1 PDP1 PLCB1 SCN1B SLC12A5 SNAP25 STXBP1 SYT13 TENM2
Column: 41467_2024_47028_MOESM6_ESM.xlsx-2_consensus19celllists_ssGSEA-Unnamed_3

Genes (17): CLEC2L CNTN3 CRBN DGKH FAM81A FAT3 HOMER1 JMY LMO7 MAP2 MTCL3 NEFM SCN4B SSTR2 STXBP5L UNC80 VAT1L
Column: 41467_2024_47028_MOESM6_ESM.xlsx-2_consensus19celllists_ssGSEA-Unnamed_4

Genes (17): AK5 ARPP19 CADPS CADPS2 ERC2 GNAO1 GNG2 KCTD16 MAP2K1 PDE1A PPP1R1A RGS12 RIMS2 RPL31 RPL5 RPS20 SORBS2
Column: 41467_2024_47028_MOESM6_ESM.xlsx-2_consensus19celllists_ssGSEA-Unnamed_5

Genes (17): CDH8 CPNE7 CRYM EML6 GRM4 HMGN3 IDS KCTD8 MAPK10 MICU1 OLFM3 PCDH17 PCP4 PPFIA4 PSMA6 SORCS2 TBC1D1
Column: 41467_2024_47028_MOESM6_ESM.xlsx-2_consensus19celllists_ssGSEA-Unnamed_6

Genes (22): ADAM11 ADCY1 ATP2B1 BAIAP2 CLSTN2 GFRA2 HERC1 KCNT1 KHDRBS3 KIAA0513 NGEF NPTX1 PCDH7 PDS5B PRKCB RYR2 SEMA7A SLC8A1 STX1A SYT7 YWHAG ZYX
Column: 41467_2024_47028_MOESM6_ESM.xlsx-2_consensus19celllists_ssGSEA-Unnamed_7

Genes (15): ARPP21 CAMK2D CDH10 CELF2 GABRA5 KIAA1549L LY6H NELL2 RAP1GAP SCN3B SH3GL2 SLC17A7 SV2B ULK3 VPS41
Column: 41467_2024_47028_MOESM6_ESM.xlsx-2_consensus19celllists_ssGSEA-Unnamed_8

Genes (22): ATP8A2 BTBD8 CACNA2D1 CBLN4 CDC5L FXYD6 GABBR2 GABRB2 GAD2 GRIA4 GRIN2A GRK3 HAPLN1 KIT LAMP5 PCP4L1 PTPRT RAB3C RIMBP2 RPH3A SV2C UNC13C
Column: 41467_2024_47028_MOESM6_ESM.xlsx-2_consensus19celllists_ssGSEA-Unnamed_9

Genes (14): AIF1 C1QA C1QB C3 CD14 CYBB CYFIP1 IFI16 ITGAM PLCB2 PTPRC RNASET2 SORL1 SRGAP2
Column: 41467_2024_47028_MOESM6_ESM.xlsx-2_consensus19celllists_ssGSEA-Unnamed_10

Genes (25): ABCA2 AMER2 ANLN APLP1 CARNS1 CLDND1 CNDP1 CNTN2 CRYAB ERMN GPM6B GPRC5B KLK6 LAMP2 MAG MAP7 MBP MOG OPALIN PLP1 PXK QDPR SLC44A1 SPP1 TF
Column: 41467_2024_47028_MOESM6_ESM.xlsx-2_consensus19celllists_ssGSEA-Unnamed_11

Genes (20): BCAN CCDC50 CSPG4 EPN2 HIP1R HTRA1 ITGAV LRRC4C NAV1 NLGN3 NOVA1 PDE4B PMP2 PTPRZ1 RAB31 RPL13 SCD5 SERPINE2 SMOC1 TAOK3
Column: 41467_2024_47028_MOESM6_ESM.xlsx-2_consensus19celllists_ssGSEA-Unnamed_12

Genes (19): CACNA1B CCDC85A CDH4 CLCN3 CNR1 ENTPD3 GABRA1 GABRG2 GRIA2 KCNJ3 NRXN1 NRXN3 PAX6 PCDH8 SEZ6L SHISA9 SLC2A13 SLC7A14 ZNF483
Column: 41467_2024_47028_MOESM6_ESM.xlsx-2_consensus19celllists_ssGSEA-Unnamed_13

Genes (20): ACTB ATP1A2 CALD1 CD9 CYTH3 FERMT2 FN1 GGT5 GSTP1 H3-3B ISYNA1 LGALS1 MCAM MGLL MYO1B PDGFRB PTEN SERPING1 SLC6A12 TECR
Column: 41467_2024_47028_MOESM6_ESM.xlsx-2_consensus19celllists_ssGSEA-Unnamed_14

Genes (11): ABTB3 ANK1 ERBB4 FLRT3 GAD1 KCNC1 KCNC2 OSBPL3 PVALB SERPINI1 SLC4A10
Column: 41467_2024_47028_MOESM6_ESM.xlsx-2_consensus19celllists_ssGSEA-Unnamed_15

Genes (19): AAK1 CCDC136 CDH13 DAPK1 ELAVL2 EPHB6 GNAS GRIK3 KCNA3 LIMCH1 MAGI1 NETO1 PNMA2 RAB3B SPATS2L SPOCK3 SST STXBP6 VGF
Column: 41467_2024_47028_MOESM6_ESM.xlsx-2_consensus19celllists_ssGSEA-Unnamed_16

Genes (14): ATP1A3 CALB2 PLD3 PODXL2 ROBO1 SCAMP5 SCG2 SEZ6L2 SMARCA2 SYNPR THSD7A TMEM35A TSPAN7 VIP
Column: 41467_2024_47028_MOESM6_ESM.xlsx-2_consensus19celllists_ssGSEA-Unnamed_17

Genes (14): ABCA8 AHNAK ALDH1A2 APOD C1S COL6A1 COL6A3 DENND4C F13A1 ITIH2 LAMA4 NID2 SPTBN1 TPM1
Column: 41467_2024_47028_MOESM6_ESM.xlsx-2_consensus19celllists_ssGSEA-Unnamed_18

Genes (178): ABCB9 ABHD16A ACADL ACP1 ACP2 ACTB ADCY5 ADGRB1 AGFG1 AGK AGPAT1 AHCY AKAP5 AKT3 ALDH5A1 ALDOA ANK1 AP1G1 AP2A2 APOE APP AQP4 ARF5 ARFIP2 ARHGAP1 ARPC1A ATP1A3 ATP5PD BAG5 BAG6 BIN1 CACNG8 CADPS CALB2 CAMK4 CAMKK2 CANX CAPZB CCNY CCT4 CDIPT CISD1 CKAP5 CKB COPS2 COPS6 COPZ1 CRIP2 CSNK1G1 CSNK2B CUL1 DCLK2 DLST DNAJC11 DNM2 EEF1D EFHD2 EFR3A EIF4G3 EPHX2 ETFB ETFDH FAM171A2 FERMT2 FKBP8 FSCN1 GAPDH GGT7 GIT1 GPX4 HARS1 HEPACAM HID1 HNRNPA2B1 HNRNPL IDH2 KCNA2 KPNB1 LASP1 MACF1 MADD MAP6 MAPRE2 MAPT MARK1 MARK2 MFF MICAL3 MINK1 MRPL43 MTCH2 MTDH MYO1B NDUFA2 NDUFB9 NDUFS3 NGEF NPEPPS NSF NTM NWD2 OSBPL1A OTUB1 PAFAH1B2 PDAP1 PEF1 PHB2 PHYHIP PICALM PIK3R4 PIP4K2A PITPNA PKP4 PLEC PLXND1 PPIB PPID PPM1E PPP1R9A PRKAA2 PRKCE PRRC2A PRRT1 PTK2B PTPMT1 PTPRE PURA RAB6B RAC1 RALGAPB RANGAP1 REEP2 RHOT2 RLF RNF214 ROGDI RTN4 SAR1A SDHB SGIP1 SKP1 SLC24A2 SLC25A11 SNCA SNX27 SRR STRN4 STX1B STXBP1 SYN2 SYT17 TANC2 TARDBP TARS1 THEM6 TIPRL TJP1 TMED7 TMED9 TOM1L2 TPBG TRIO TTC7B TTN TUBA1A TUBB2A TUBB2B UBE2N UQCRC1 USP14 USP24 VAC14 VAMP1 VAPB VPS33A VPS51 VPS53 WIPI2
Column: 41467_2024_47028_MOESM8_ESM.xlsx-2_NormCleanDat-Unnamed_26

Genes (76): ABCB9 ABHD12 AGPAT1 AP2M1 ATP1B2 ATP6V0A1 ATP6V1G2 BIRC6 CACNA1B CAMK2D CCT3 CLCN3 CNTN1 CNTNAP1 COASY CPLX1 CTSB DARS1 DDX39B DLG2 DRG2 DYNC1I1 ECI1 EFTUD2 EIF4A1 FAM171A2 FLII FYN GAK GGCT GNAO1 GRIA1 GRM7 HIP1R HK1 ITPKA LLGL1 MAPT MRS2 NLGN2 NSF OPCML PDE10A PGS1 PITPNM2 PLXNA4 PPM1A PTPRA PTPRN2 PYGB RAB3GAP1 RANGAP1 RAP2A RDH11 RNPS1 SCAMP5 SCARB2 SCCPDH SCN2A SH3GL2 SHANK2 SLC2A13 SLC44A1 SNCA SPCS1 STK39 STX1B SYNE1 SYT11 SYT17 TOM1L2 TPP2 VAMP2 VARS1 VPS13C VPS16
Column: 41467_2024_47028_MOESM8_ESM.xlsx-2_NormCleanDat-Unnamed_27

Genes (148): ABR ACLY ACTN4 ACTR2 ADD1 ADGRB3 AGAP2 ALDH2 ANXA6 APEH ARL15 ARPC1A ATP5PB ATP8A2 BAG5 BCS1L BDH1 BLVRA BNC1 C9orf72 CAMK2G CCT5 CDC37 CKB CLCN3 CNP CRYM CS CSPG5 CTBP1 CTSB CYLD DBNL DIP2B DLGAP4 DMXL2 DNAJC5 DOCK3 DRG2 EFL1 EIF3K EIF4G3 EPDR1 EPHX2 ERGIC1 ETFDH EXOC4 FAM171A2 FBXL16 FH FYN GAK GDI2 GGT7 GLOD4 GMFB GNB1 GPI GRM2 GSK3B GUCY1B1 HACD2 HECTD1 HERC1 HK1 HNRNPK HOMER1 HSPA8 ILDR2 ILF2 INPP5J KPNB1 KRAS LAMA3 LETMD1 LRP1 LYPLA2 MAP4 MAPK15 MAT2A MLEC MYH10 MYO1D NCLN NDUFC2 NFASC NNT NPEPPS NSF NUDT2 OXCT1 PABPC1 PAK1 PCDH10 PDCD6 PGS1 PHYHIPL PIP4K2C PKM PPID PPP6R2 PRKACB PRMT8 PRPF8 PSMD11 PSMD12 PTBP2 RAB11B RAB18 RAB1B RAB21 RAB3D RAB5C RAB6A RAPGEF5 RASA1 RASGRF1 RHOG RHOT2 RRAS2 SAMM50 SBF1 SCYL2 SDHA SDHB SEC24C SIRT2 SLC17A6 SLC25A12 SLC2A1 SLC2A13 STRIP1 SUCLA2 TBC1D10B TECR TMEM43 TOM1L2 TOMM40L TPP2 TRAPPC12 UBA2 UNC13A UQCRC2 UQCRQ VAMP2 VCP VPS26B WIPI2
Column: 41467_2024_47028_MOESM8_ESM.xlsx-2_NormCleanDat-Unnamed_28

Genes (25): BRAF EEF2 EIF4A1 EIF4B EIF4E HRAS MAP2K1 MAPK1 MAPK3 MTOR PDPK1 PRKCA RAC1 RHEB RHOA RPTOR RRAGA RRAGD SFN YWHAB YWHAE YWHAG YWHAH YWHAQ YWHAZ
Column: 41467_2024_47028_MOESM8_ESM.xlsx-2_NormCleanDat-Unnamed_37

Genes (53): AKT3 ARRB1 BRAF CACNA1A CACNA1B CACNA1D CACNA1E CACNA2D1 CACNA2D3 CACNG2 CACNG3 CACNG8 CDC42 DUSP3 GNG12 HRAS HSPA8 KRAS MAP2K1 MAP2K4 MAP2K6 MAP3K5 MAPK1 MAPK10 MAPK3 MAPK8IP3 MAPT MRAS NF1 NTRK2 PAK1 PAK2 PLA2G4A PPM1A PPP3CA PPP3CB PPP3R1 PPP5C PRKACA PRKACB PRKCA PRKCB PRKCG PTPN5 RAC1 RAP1A RAPGEF2 RASA1 RASGRF1 RASGRF2 RASGRP2 RPS6KA3 RRAS2
Column: 41467_2024_47028_MOESM8_ESM.xlsx-2_NormCleanDat-Unnamed_38

Genes (45): ACTR10 AFG3L2 AP2A2 ARF5 ATP1A1 COL6A1 COX4I1 COX5A CSNK1G3 CYC1 DLAT DNM3 DPP6 DYNLL1 EXOC2 EXOC5 GPM6B GSTM1 HPCA HRAS INPP5A KCNMA1 LETMD1 LPCAT4 LRPPRC LRRTM4 MCU MLEC NAPA NDUFA11 NDUFB9 OPA3 PDHB PDK2 PPP2R1A PTPRZ1 RHOA RHOB SLC25A13 SLC25A3 SLC30A3 SRPRB STX1A SULT4A1 TPP2
Column: 41467_2024_47028_MOESM8_ESM.xlsx-6_Resilience_PVIN_DEPs-Unnamed_1

Genes (46): AAK1 ACTN1 ADD2 AHNAK2 ANK3 ARHGAP32 ASAP1 BIRC6 BPHL CEP170B CPLX1 CPLX2 CTNND2 DBN1 DLGAP1 DLGAP3 DLGAP4 ELFN1 GABRA1 GPHN GPR158 GRIN1 HOMER1 LIMCH1 MAGI1 MAP1B MAP2 MRPL43 NRCAM PPP1R9B RAB3C RHEB RIMS1 ROCK2 RPL10A RPS19 RPS3A RTN4 SGIP1 SHANK2 SIPA1L1 SMAP2 SNCG SORBS1 SRGAP2C TRIO
Column: 41467_2024_47028_MOESM8_ESM.xlsx-6_Resilience_PVIN_DEPs-Unnamed_2

Genes (24): ACAT2 AKR1B1 ARL3 ATP8A1 CKMT1B DOCK9 EIF2S3 FLOT1 GPD1L LAMP1 LGALSL LSAMP MAPRE2 NUP93 PLD3 PRKCA RAB1A RAB4A RAB6A RAP2A RPN1 SCCPDH SFXN3 TMCO1
Column: 41467_2024_47028_MOESM8_ESM.xlsx-6_Resilience_PVIN_DEPs-Unnamed_8

Genes (14): AGAP3 ANK2 ATP6AP2 EFHD2 GGA3 GIT1 HNRNPLL MICAL3 SCYL1 STXBP5 TMEM43 TPPP TUBB WDR37
Column: 41467_2024_47028_MOESM8_ESM.xlsx-6_Resilience_PVIN_DEPs-Unnamed_9

Paper: PMC10985119 (part 2 of 2)
